Paper: PMC3958894
Source: Rummagene, which extracts columns of genes from supplementary tables. Genes are given as human symbols even where the study used another organism, and not in the table's order.

Column: ijms-15-02971.nxml--Gene_symbol
Caption: genes harbored a unique sequence in the 3′-UTR that is possibly targeted by miR-574-3p (**Table 1**)  Potential candidate genes regulated by miR-574-3pFCERHZYG11AGPR172BZMAT3ATPAF-AS1SLC34A1AQP7PRDM7
Genes (7): SLC34A1 AQP7 ERH ZMAT3 ZYG11A PRDM7 SLC52A1
